Paper: PMC11245434
Source: Rummagene, which extracts columns of genes from supplementary tables. Genes are given as human symbols even where the study used another organism, and not in the table's order.

Column: 401_2024_Article_2764.nxml-Table_2-Gene_symbol
Genes (25): ETNK1 CBX8 SERINC4 D2HGDH BCL7B CTSG EXD2 SFI1 CEP41 FAM8A1 MEGF11 VN1R1 MYT1L OR51A7 CUBN WWOX SEC63 METRNL C4orf50 TOGARAM2 UBE2F IL22RA2 ZNF180 DSCAM MPI
